Paper: PMC7180403
Gene lists read by software from the paper's tables and supplementary files (Rummagene). Names were converted to human gene symbols, whatever the organism studied; row order is not kept.

Column: BMRI2020-9720387.nxml--mRNA
Caption: investigated by performing real-time PCR. The information on the primers used is shown in **Table 1**  RT-PCR primer informationForwardCOX-2iNOSTNF-αIL-6MCP-1CYP2E1GAPDH
Genes (5): CCL2 CYP2E1 GAPDH IL6 PTGS2
